Paper: PMC11576426
Gene lists read by software from the paper's tables and supplementary files (Rummagene). Names were converted to human gene symbols, whatever the organism studied; row order is not kept.

Column: Table6.xlsx-Sheet1-Unnamed_8
Genes (461): AARD, ABCA6, ABCC9, ABI3BP, ABTB2, ACKR4, ACSBG1, ACSS1, ACSS3, ADAMDEC1, ADAMTS1, ADAMTS14, ADAMTS16, ADAMTS2, ADAMTS4, ADAMTS5, ADAMTSL5, ADCYAP1R1, ADGRB1, ADM2, ADRA1D, AFF3, AGAP2, AGRN, AGT, AJM1, ALDH1A1, ALDOC, ALKAL1, ALPK3, ALPL, ANG, ANGPT2, ANGPTL4, ANKRD66, ANO5, APOD, APOE, AQP5, ARHGAP45, ARHGEF25, ARL4A, ARMC12, ARRB1, ARSI, ASIC4, ASPNAT, ASTN1, ATP1A2, ATP8A2, ATP8B4, B4GALNT1, BACH2, BAIAP3, BCAM, BGLAP, BPIFB6, C19orf81, C1R, C1S, C2, C3orf80, C4A, C7, CACNB2, CACNG6, CACNG8, CALCRL, CAPSL, CARD11, CBLN1, CCDC152, CCDC3, CCDC33, CCDC69, CCDC85B, CCN1, CCN3, CD302, CD40LG, CDH18, CELSR1, CEND1, CFD, CHAD, CHI3L1, CHI3L2, CHN1, CHRNA9, CLDN11, CLDN6, CLEC3B, CLIC3, CLSTN3, CMTM2, CMYA5, COL17A1, COL18A1, COL21A1, COL4A1, COL4A2, COL4A5, COL4A6, CPAMD8, CPM, CPVL, CPXM1, CREB3L4, CRISPLD2, CRMP1, CTNND2, CTSC, CTSL, CYP11A1, CYP1B1, CYP4B1, DCC, DENND11, DEPTOR, DIO2, DIO3, DLGAP1, DLX3, DMC1, DNAH5, DNER, DNMT3L, DPEP2, DPYS, DRP2, DSC3, DTNA, DUSP8, EBF1, EBF2, ECE2, ECEL1, EDNRA, EFEMP1, EFNA1, EFNB2, EGR1, ELMOD1, ELOVL3, EMID1, ENDOU, ENO2, ENPEP, EPCAM, EREG, ERFL, EVI2A, EVI2B, F13A1, F2R, F2RL2, FABP3, FAM124A, FAM131B, FASN, FBLN1, FCHO1, FGF10, FGF12, FGF19, FLT1, FLYWCH2, FRMD5, FRMPD3, GAB3, GALNT15, GALNT9, GCK, GDA, GDF6, GGT5, GJA9, GLP2R, GNAT1, GPC3, GPX3, GRID2, GRIP2, GSTM3, GTSE1, H2BC18, HAAO, HDC, HFE, HHIP, HIF3A, HSPA6, IBSP, ID1, IDI1, IER5L, IFNLR1, IGFBP3, IGFBP4, IGFBP6, IGSF3, IGSF9B, IL10RA, IL18R1, IL1R2, IL25, IRAK2, IRX2, ITGA3, ITGA6, ITGA9, ITIH3, ITIH4, ITPKA, JAG2, JAKMIP2, KCNA2, KCNB1, KCNE4, KCNIP4, KCNJ15, KCNQ1, KHDRBS3, KIF1A, KIF26A, KSR1, LAMA2, LAX1, LCP2, LDB2, LDLRAD4, LIFR, LIPG, LIPH, LRRC4, LSAMP, LTC4S, LYPD5, LYPD6B, MAFK, MALL, MAP2, MAP6, MARVELD1, MCOLN3, MCTP2, MED12L, MEOX1, MET, MGP, MIOX, MME, MMP1, MMP13, MMP25, MPZL2, MRGPRF, MTUS1, MVD, MYBPC1, MYBPC2, MYH11, MYOC, NAGS, NALF1, NCAM1, NCF2, NDUFAF8, NEFL, NEK10, NIPAL1, NMB, NOS2, NPAS1, NPFFR2, NPTX1, NPTX2, NR1H4, NRL, NRP1, NTRK1, NUDT14, NUPR1, OCA2, OGN, OLFM1, OLFM2, OLFML2B, OSR1, PADI1, PADI4, PALD1, PCDH1, PCDH19, PCSK1N, PDE6A, PDGFRA, PDGFRL, PDK4, PEG10, PERP, PFKFB1, PGLYRP1, PHLDA2, PHLDA3, PI15, PIEZO2, PIK3R3, PIP4K2C, PIP5K1B, PKMYT1, PLA2G3, PLA2G7, PLCXD2, PLD5, PLEC, PLEKHH1, PLIN2, PLPP1, PLXNC1, POU2F3, PPARG, PPP1R3G, PPP1R9A, PRCD, PRDM1, PREX2, PRKAR2B, PROCR, PROM1, PROS1, PRR7, PRRT1B, PRSS12, PTGDS, PTGER3, PTGIS, PTH1R, PTPN6, PTPN7, PTPRB, PTX3, RAB33A, RAB39B, RAI1, RANBP3L, RAP1GAP2, RARRES2, RASGEF1B, RASSF2, RASSF7, RBFOX3, RBM44, RELN, RGL1, RGS1, RGS16, RGS2, RGS8, RHBDL3, RIMS4, RIPOR3, RNASE4, RNF112, RNF122, RNF207, RPS6KA5, S100A12, S100A8, SAPCD2, SBSPON, SCG2, SCIN, SCX, SDK1, SELENBP1, SEMA3D, SEMA3G, SERPING1, SGK1, SGSM1, SHISA2, SHISA9, SLC16A3, SLC16A4, SLC16A6, SLC17A7, SLC1A3, SLC1A6, SLC2A4, SLC2A6, SLC35F1, SLC38A3, SLC39A8, SLC46A3, SLC5A3, SLC60A1, SLC6A6, SLC7A2, SLC7A8, SLCO2A1, SMOC2, SNX22, SOD2, SOX11, SP7, SPHK1, SPHKAP, SPON1, SPTBN2, SRPX2, SSTR1, STEAP4, STXBP2, SULT1A3, SUSD4, SYNE4, TDRKH, TEDC1, TEK, TENT5B, TESC, THBS4, THSD4, TIGD5, TIMP4, TLR4, TLX3, TMCC2, TMEM150C, TMEM200A, TMEM215, TNFRSF11B, TNFSF11, TNFSF18, TOGARAM2, TOPAZ1, TOR4A, TOX2, TP73, TRIM29, TRIM46, TRPC4, TRPM2, TSPAN33, TTYH1, TXNIP, UBXN10, UNC45B, UPK1B, VCAM1, VEGFD, VGF, VSIG10L, VSIG8, WDR86, WNT5A, WT1, ZBED2, ZNF385C, ZNF467

Column: Table4.xlsx-Sheet1-Unnamed_8
Genes (401): A2M, ABCA9, ABI3BP, ABTB2, ACAN, ACAP1, ACSS3, ADAMTS12, ADAMTS15, ADAMTS2, ADAMTS20, ADAMTSL1, ADAMTSL3, ADCY5, ADIG, ADIPOQ, ADORA2A, ADRA1B, ADRA1D, AGT, AGTR1, AHRR, ALPL, AMDHD1, ANPEP, APCDD1, APCDD1L, APOD, APOE, AQP3, ARAP3, AREG, ARHGAP45, ARL4D, ARMC12, ARSI, ASTN1, ATP8B4, AXIN2, BAIAP2L1, BAIAP3, BDKRB1, BEX1, C12orf75, C6orf132, C7, C8orf89, CA3, CALCRL, CAPN3, CARD11, CASP14, CBLN1, CC2D2B, CCDC141, CCDC194, CCDC42, CCDC68, CCL11, CCN5, CCND1, CCNJL, CD302, CD70, CD80, CDH18, CDON, CDX1, CELSR1, CHI3L2, CHMP4C, CIDEC, CISH, CLDN6, CLEC3B, CLIC3, CLIC5, COCH, COL11A1, COL11A2, COL17A1, COL18A1, COL21A1, COL23A1, COL2A1, COL4A1, COL9A3, CORIN, CORO2A, CPAMD8, CPEB1, CPM, CPNE8, CRABP1, CRABP2, CRACR2B, CREB5, CRHR1, CSDC2, CTHRC1, CTSK, CTXN1, CYP11A1, CYP26B1, CYP27A1, CYP4B1, DCHS2, DDIT3, DENND5B, DEPTOR, DGAT2, DIO2, DIO3, DMTN, DPEP2, DPT, DTNA, DUOX2, DYNC1I1, EBF1, ECM2, EFEMP1, EFNA5, EGFL6, EGR1, EGR2, ELAPOR2, ENOX1, ENTPD1, ENTPD3, EPHA1, ESPNL, ESR1, ETV4, FABP5, FAM110A, FAM131C, FAM43B, FAM78B, FBN2, FBP1, FBXL2, FCHO1, FCN2, FGF1, FGF19, FGFR2, FIBIN, FILIP1, FKBP5, FREM1, FRMD5, FST, FZD2, GABRE, GALNT15, GAS7, GCNT4, GDA, GDF6, GFRA2, GHR, GLDN, GPC6, GPR35, GRIN3A, HES1, HGF, HHIP, HIF3A, HMGA1, HSPA6, ICAM2, IGFBP3, IGFBP6, IGSF9, IKZF1, IL17RB, IL18, IL20RB, IL33, INHBA, IQGAP2, IRF6, ITGA3, ITGA6, ITGA9, ITIH3, ITIH5, JUNB, KCNA1, KCNE4, KCNH1, KCNMB4, KCNN4, KIAA1755, KLB, KLF2, KLHL8, KRT19, KRT7, LAMA2, LDLRAD4, LGALSL, LIFR, LIPH, LIX1, LLGL2, LMCD1, LRRTM4, LTC4S, LY6G6C, LYPD5, MAK, MAP1LC3C, MAP2K6, MAPK11, MAPK15, MASP2, MAST4, MEOX1, MFAP2, MID1, MLANA, MMP24, MMRN2, MPIG6B, MPL, MREG, MSMP, MTR, MTUS1, MYH11, MYH15, MYLK2, MYOZ2, NAV3, NCF2, NDNF, NGEF, NIM1K, NLRP6, NOX4, NPFFR2, NPNT, NR4A1, NR4A2, NRCAM, NREP, NRG4, NRP1, NT5E, NTRK1, NUPR1, OCA2, ODAPH, OGN, OPCML, PAK5, PAPLN, PDGFRL, PDLIM1, PER2, PFKFB1, PGLYRP1, PHF7, PHLDA1, PHLDA2, PIK3R5, PIP4K2C, PLA2G7, PLD5, PLEK2, PLEKHH2, PLIN1, PPARG, PPARGC1A, PRIMA1, PRMT8, PRSS8, PTGDS, PTGS1, PTH1R, PTPN7, PTX3, RADX, RARB, RASD1, RASGRP1, RASIP1, RASL11B, RCVRN, RELN, RET, RFLNA, RGN, RGS13, RGS14, RGS2, RHCG, RHPN1, RIMS3, RIMS4, RNF128, RPS6KL1, RRAGD, RYR2, S1PR1, SAMD14, SCD5, SCRG1, SCUBE1, SDK1, SELENBP1, SEMA3E, SEMA5A, SEMA6B, SEPTIN3, SERPINI1, SIGIRR, SLA, SLC16A14, SLC1A3, SLC26A4, SLC2A4, SLC2A5, SLC36A2, SLC40A1, SLC46A3, SLC5A3, SLC6A2, SLC7A8, SLIT1, SMOC2, SMPDL3B, SNX25, SORBS1, SOX7, SPARCL1, SPNS3, SPRY1, SPTBN2, SRGAP3, SSH2, SST, SSTR1, STEAP4, SUSD5, SYBU, SYT8, TAFA3, TAGAP, TCTN3, TDRKH, TENM4, TFCP2L1, TGM1, TGM2, THBD, THBS4, THRSP, THSD7B, TIMP1, TIPE3, TLL1, TLL2, TMEM100, TMEM132E, TMEM184A, TMEM190, TMEM215, TMEM266, TMEM52, TNC, TNS4, TOP1MT, TOR4A, TP63, TPBG, TRABD2B, TRDN, TRIM63, TRPC3, TSPAN32, TSPAN33, TSPAN7, TSPOAP1, TTYH1, TUBB3, TUBB4A, TUFT1, TXNDC16, TXNIP, VEGFD, VGF, WDR86, WFDC2, WNT7A, ZFAND4, ZNF365, ZNF385D

Column: Table5.xlsx-Sheet1-Unnamed_8
Genes (203): A2M, ACAN, ACSM5, ACTG2, ADCY5, AGTR1, AKAP5, AMIGO2, ANGPTL7, ANKRD1, AQP3, ARC, ARHGAP26, ARHGAP30, ARHGEF25, ASB2, ATOH8, B3GALT6, B4GALNT3, BST2, C12orf75, C1orf141, C7, CA4, CARD9, CCDC194, CCDC85B, CD80, CHRNA3, CIITA, CLIC3, CNN1, COCH, COL11A1, COL12A1, COL13A1, COL17A1, COL18A1, COL23A1, COL2A1, COMP, CPNE8, CREB5, CROCC2, CXCL10, CYP11A1, CYP1B1, CYP27A1, CYP2S1, DCT, DDX60, DENND5B, DES, DTNA, DUSP10, EGFL6, EGFL7, EGR1, EGR3, EPSTI1, ESPN, ETV7, EXD3, FAM167B, FBLN7, FGF19, FGFR2, FGR, FILIP1, FST, GAS1, GBP1, GBP5, GHR, GLDN, GM2A, GRAMD1C, HES4, ID1, IER5L, IFI44, IFIT2, IFIT3, IGFBP6, IGSF9, IL18R1, IL33R, INAVA, ISG20, ITGA1, ITGA8, ITGB4, ITIH4, JAG2, JRK, JUNB, KCNH2, KCNQ1, KIAA1755, KIF26A, LAMA5, LDLRAD4, LIMCH1, LPP, LRFN4, LRRC3, LRRC4, LSP1, LYVE1, MATN3, MCAM, METRNL, MMP13, MMP23B, MMP28, MPP7, MSMP, MX1, MX2, MYBL1, MYH11, NDUFAF8, NPDC1, NPR1, NPR3, NPSR1, NR4A1, NTF3, NUDT14, OASL, OLFML2A, PABPC4L, PANX2, PARM1, PARP12, PARP14, PARP9, PCSK1N, PHLDA2, PHLDA3, PLCE1, PLEKHA7, PLPPR1, PPL, PPP1R36, PRIMA1, PRR7, PRSS12, PTH1R, PTPRD, PTPRE, RANBP3L, RASD1, RASGRF2, RASGRP1, RASL12, RET, RFLNA, RIGI, RTN4R, RYR2, SACK1G, SACK1H, SCAND1, SCN3B, SCUBE1, SH3BP1, SHISA9, SIX2, SLC35F1, SLC39A4, SLCO2A1, SMOC1, SMOC2, SORBS1, SORCS2, SPATA2L, SPRN, SULT1C4, SYT16, TEC, TESC, THBS4, TIGD5, TMEM121, TMEM132E, TMEM160, TMEM238, TMEM255A, TMOD2, TMPRSS11A, TMPRSS11F, TNFSF18, TNK1, TNN, TOR4A, TPGS1, TPRG1, TSSC4, TXNDC16, WFDC2, YDJC, ZBTB45
